Paper: PMC8461378
Gene lists read by software from the paper's tables and supplementary files (Rummagene). Names were converted to human gene symbols, whatever the organism studied; row order is not kept.

Column: main.nxml--Unnamed_0
Caption: **Table 1**  Multivariate Cox regression analysis of identified metabolism-related DEGsACSL1ACADMNME4PSAT1PAFAH1B3UAP1ALDH18A1IMPDH2CYP26B1ENPP1TYMSNME1LPCAT1ALDH7A1DNMT1MIFRRM2KDSR
Genes (18): PAFAH1B3 TYMS ALDH18A1 RRM2 ACADM IMPDH2 MIF ACSL1 UAP1 LPCAT1 KDSR PSAT1 ALDH7A1 NME4 CYP26B1 DNMT1 NME1 ENPP1

Column: mmc2.csv--UGT2B4
Genes (840): PLCD1 ME2 EPHX2 GSR CA5B GMPPA ALDH5A1 NMNAT3 ME1 LIPC PC GUCY2D POLR3GL ASMT RRM1 PDHA2 ACP2 ACSS3 MGST1 ENPP3 NAGK GLDC ADH5 UGT2B28 ENPP7 NPL NUDT9 PTEN SCLY PFKL LPCAT2 NEU4 LCT MDH2 IMPA2 ALDH1A2 PLCG1 POLA2 AK1 PTGS1 NNT AMT HIBCH NME3 PDE6A SMS GALC DLAT ACOT12 GAD1 SRM CEL AKR1C1 AK3 PIP5K1B FMO3 PDE1C MTHFD2L DGAT1 PDE5A MTMR7 ACADS PDE1B NME7 MCEE FMO2 FMO5 KHK PRODH2 DHRS9 CNDP1 HMGCL INPPL1 DGAT2 AHCYL1 CES5A AKR1B10 PYCR1 OAT ADCY9 POLE2 SRR ACP1 NT5E CA1 CPT1C CYB5R3 HNMT P4HA3 ALDH2 NAMPT ALDH3A2 UGT2B17 PNPT1 ADI1 ARG1 CKMT2 AANAT NME4 B4GALT1 GPD1L PAPSS1 SGPP1 GFUS DBH CHST13 AGPAT1 PLA2G7 POLR2B PYGB GFPT1 PDE9A PRDX6 PCYT1B PIK3C2B PCK1 ALOX15 CES2 PPAT PIP5K1C UROS ALDH1A3 HGD PMM1 LPCAT4 PNP GLYCTK IMPDH1 DGKH CHST11 GSTT2 BLVRB GDA SORD HPRT1 GUCY2C KDSR PIP4K2C LCMT2 METTL2B POLR3H TPMT CYP4F3 ADH1A UROD PTGIS PIK3C2A NEU2 ACSM2A RETSAT COX15 CBS GMDS GALE GALK2 PYGM CA7 ALAS1 SUCLG2 FHIT PFKM PFKFB2 SMPD2 ACSS2 AMD1 MGLL PLCE1 CBR1 IPMK AGPAT4 PDE8A FMO4 GPX4 POLR1H PCK2 SULT2B1 IMPDH2 TXNRD2 ISYNA1 PNPLA4 PDE4A GK2 ALOX15B LPCAT1 EHHADH ADCY5 DGKZ POLR2L POLR3D AFMID PCCA L2HGDH TYMP AKR1A1 ACACA FLAD1 ALLC MIOX ACER3 GALK1 UGT1A1 ENTPD6 LDHC HCCS POLR3A LDHB GPX5 GSS KYNU ALDH3B2 UAP1 RDH16 PGP ACSM5 POLE4 GATM SAT1 INMT ACMSD B4GALT2 HADHA TRMT11 PLA2G1B AGPS GPD2 PCCB TK2 PDHA1 PIK3CB AMPD1 GK MTR POLR2D ATIC PTGDS DDC DCTD GOT2 DGUOK MINPP1 DMGDH NMNAT1 CYP2A6 LDHA NNMT GAD2 PNPLA3 GBE1 DNMT3L LYPLA2 CYP4F2 ADCY4 HMBS INPP5E PGM3 GNPNAT1 NOS1 APIP LDHAL6A HMOX2 GUCY2F ADCY6 PRPS2 PEMT POLR1E ADK HPGDS BPNT1 POLR2J POLE3 SGMS1 ACAT1 ADSS2 INPP5J POLR3G POLE ITPA ALOX5 GPD1 PDE11A ACADSB ADH1B CYP1B1 SEPHS1 UGT1A6 LPGAT1 PLA2G12A FBP2 CHIT1 NPR2 ALDH3B1 MAOB CYP4A11 UGT2A3 PLA2G15 HK3 GGT6 CYB5R1 LDHD PTGES HMOX1 LCLAT1 LIPF PDE2A CPT1A ASNS CYP2U1 NAGS AGK ITPKA CA3 LDHAL6B PDE3A SDS ACSL5 PAFAH1B1 POLR3K CBR3 CYP3A4 MBOAT7 GSTO1 ADSL ALDH3A1 MTMR1 ADCY8 ABAT AK2 GSTA1 PRIM1 UGT2B15 CKM ITPKB MTHFD1L RRM2B PIP5K1A DGKB PGM2L1 RENBP GPAT2 ACSL1 PDE6C PCYT2 ALDH7A1 ADA ACAA1 AZIN2 POLR2F NT5C1A PLCB2 SHMT2 UPB1 GART PDE4D PGS1 GAMT NAT1 DGKG NIT2 TRDMT1 GUSB ADPRM CAT FBP1 POLR2H PI4KA ECI1 HAGHL ADH1C ALOX12B GGCT UXS1 GPX3 FECH DPYS PLA2G2E DTYMK HEXA PLCB1 NPR1 CPOX PFKFB3 SUOX DHODH SUCLA2 GMPR2 TPH2 POLR1B PIKFYVE ITPK1 LYPLA1 RDH8 DEGS1 CAD GLUD1 CDS1 CDA PIP4K2B ALDH1B1 NME6 GSTA3 CANT1 RDH10 CHIA POLR3F ACSM1 AK5 ECHS1 ACP5 DGKA CDIPT CERK CHDH AGPAT3 POLD4 ACHE ACSL6 CYP2A13 DLD APRT GPX7 GNMT PTDSS2 GGT7 CHKB SPHK1 CPS1 CYP2E1 DCT PLCB3 HAO2 PHOSPHO1 DEGS2 POLR2J2 CA4 UPP1 NT5M ASL DNMT3A CYP2B6 SULT1A2 GSTM2 SPTLC2 ALDOC RPE65 B4GALT6 TPH1 UPP2 SI CP NT5C3A POLR2G PDE4B BDH2 PAICS SUCLG1 CYP2C19 ME3 GPT2 PDE6D TXNDC12 PHPT1 ACSS1 WARS2 TH PAFAH1B3 AOC1 SMPD3 MARS2 ALDOA MTMR6 PIK3C2G GMPR INPP5B POLR2A CTPS2 AK7 PLCG2 MPI MIF OGDH PDE7B CA12 GSTT1 AHCY GCDH GUK1 UGDH GAL3ST1 PDHB DDO PDE6B PIK3C3 GSTM5 CA5A TAT GNE POLR2K POLR1C MLYCD SHMT1 MAT2B LCMT1 WARS1 IDH1 BST1 ACSL4 PLD2 ACY3 PDE7A CYP3A5 PDE3B INPP5K NOS2 POLR2I ODC1 ACAA2 PSAT1 IDO2 SULT1A1 MTHFD1 GNPDA2 BHMT ENTPD2 ACO1 CKB CTH GSTM1 MTHFD2 INPP5A LPL DGKE MGST3 NAT2 NME5 CYP3A43 OXCT2 ACER1 OPLAH OTC ACP6 HAL PGM1 FPGT HMGCS2 PDE10A POLA1 CHAT PAFAH2 PLD1 AADAT BAAT PPOX ANPEP AOC2 PNLIPRP1 PLA2G2A UROC1 RRM2 GGT1 HMGCS1 AOX1 POLD3 CTPS1 HAAO SGPL1 PLA2G3 POLR2E PLA2G6 GSTM3 METTL6 PAFAH1B2 GOT1 MTAP AKR1B1 IPPK GNPDA1 PIK3CA GLUD2 MDH1 CS AGPAT2 CMPK2 GSTZ1 ACAT2 CYP2J2 GBA3 DUT DGKI GALT ENPP2 FAH ALDH1A1 CYP2C18 MMAB ACOX3 GLS2 POLD1 LAP3 TPI1 GPX1 TBXAS1 TYR SPHK2 AGXT2 AKR1C3 GSTA4 QPRT ENTPD1 HADHB AMPD3 GANC NANS INPP4B OGDHL GYS1 PNLIP ADH4 GCAT GSTM4 ASAH1 PKLR CDS2 ACADVL GCLC ARG2 DGKQ PIP4K2A NME1 OCRL POLR2C GNPAT NMRK1 MAT2A RDH5 HEMK1 ASAH2B ENPP6 SMPD1 AKR1C4 PGM2 HYI PLCZ1 GSTK1 HEXB ACADM MGAM CYP2A7 EPRS1 MBOAT1 LTC4S INPP1 CHKA ALAD G6PC2 GYS2 GLO1 IDH2 IDO1 PMM2 POLR1A GSTP1 UPRT DCK UMPS CYP1A1 DHDH FTH1 NUDT5 UGCG CPT2 AGXT PCYT1A EPHX1 ALOX12 G6PD CYP2S1 ARSA PRPS1L1 PLA2G4A ALAS2 PLA2G12B AGL SYNJ1 TPO HPD AHCYL2 PLCD4 SAT2 PIPOX UCKL1 ALDH4A1 HAO1 CYP2D6 LPCAT3 TYMS RDH11 G6PC1 SPTLC1 PLA2G5 CHPT1 TYRP1 PI4KB ENTPD4 CYP2F1 NMNAT2 XDH CA14 GAA NADK MBOAT2 GPAM ENOPH1 ENPP1 SEPHS2 GRHPR ACSL3 NUDT12 BLVRA ACADL PSPH TK1 PGD KMO NT5C PTGES2 ENTPD5 PIK3CD PFKFB1 DPYD HK1 CYP26B1 DHRS3 GCK DAO ADCY2 GSTO2 CYP2C9 PDE8B POLR1D ALDH18A1 FTCD CDO1 ACO2 PFKFB4 RDH12 SARDH CHST12 ADO ADH7 HDC SYNJ2 ENTPD3 CYP2C8 TDO2 NUDT2 ADCY3 GPT UGP2 CA6 FMO1 BDH1 PAPSS2 ALDOB AMPD2 TXNRD1 CRLS1 GLS PFAS POLR3B GPX2 CA2 ADCY7 NANP AGMAT MTMR2 PTDSS1 COX10 NOS3 TREH PLA2G2F ALDH6A1 ASS1 PNMT ASPA ADH6 PFKP NT5C2 ALDH9A1 NEU3 PLA2G2D HK2 SGMS2 CYP1A2 ACOX1 GUCY1A2 SULT1E1 P4HA1 MAT1A AACS ACSM3 CMAS PLCD3 HAGH GLA CD38 ETNK1 POLD2 ETNK2 PKM EARS2 LCAT GFPT2 ADCY1 ACY1 PRIM2 CA8 PIK3CG CYP26A1 ECI2 GMPS PHGDH LALBA PDE1A AOC3 FADS2 MGST2 PRPS1 NEU1 DNMT1 GCLM ADCY10 MAOA LIPG IMPA1 NADSYN1 COMT GLUL POLR3C ADSS1 HADH
